Paper: PMC11095738
Source: Rummagene, which extracts columns of genes from supplementary tables. Genes are given as human symbols even where the study used another organism, and not in the table's order.

Column: pgen.1011268.s011.xlsx-Sheet1-Unnamed_4
Genes (9): CELF2, FPGT-TNNI3K, KMT5A, PML, RBM6, SCFD2, TNNI3K, TNRC6B, ZBTB46
